Paper: PMC2771914
Source: Rummagene, which extracts columns of genes from supplementary tables. Genes are given as human symbols even where the study used another organism, and not in the table's order.

Column: pone.0007809.s012.xls-Table_S6A-Gene_Symbol
Caption: differentiation genes in MSC and ADSC than in NTERA-2 cells and MAPC (Figure 1E) (**Table S6A and S6B**)  A,Consensus differentiation genes up-regulated in ASC compared to NTERA-2. Table includes those genes with a FC>2 (log2) and the PcG marks for ech gene, according to Lee's study. Genes marked in red were validated by Q-RT-PCR. B, Consensus differentiation genes up-regulated in MSC-ADSC in comparison with MAPC. Table includes those genes with a FC>2 (log2) and the PcG marks for ech gene, according to Lee's study. Genes marked in red were validated by Q-RT-PCR.(0.10 MB XLS)  Click here for additional data file
Genes (398): ABAT ACTA2 ACTG2 ADAM9 ADAMTS1 ADGRA2 AEBP1 AGTR1 AHI1 AK1 ALB AMOTL2 ANGPTL2 ANKRD36B ANKRD6 ANXA1 ANXA2 ANXA3 ANXA4 ANXA5 ANXA6 APPBP2 ARHGEF3 ASXL1 ATP10D ATP2B1 ATP2B4 AXL B2M B4GALT1 BACH2 BAG3 BAHCC1 BCL6 BDKRB1 BGN BHLHE40 BIVM BMP1 C14orf132 C1S CA12 CADM1 CAPN2 CAST CAV2 CAVIN1 CCL2 CCN1 CCN2 CCNG2 CD151 CD44 CD47 CD59 CD99 CDC42EP3 CDH11 CDKN1A CDKN1C CEBPD CEMIP CHD3 CITED2 CKAP4 CLIP3 CLN5 CNN1 COL11A1 COL15A1 COL16A1 COL1A1 COL1A2 COL21A1 COL3A1 COL4A1 COL4A2 COL5A1 COL5A2 COL6A1 COL6A2 COL6A3 COL8A2 COLEC12 COPZ2 CPE CPZ CRABP2 CRIM1 CRIP1 CRIP2 CRISPLD2 CRYAB CSRP1 CST3 CTBS CTSB CTSL CYB5R1 CYP1B1 DAB2 DACT1 DAP DAZAP2 DCN DCTN3 DDR2 DKK1 DKK3 DLC1 DNAJC1 DNASE1L1 DSP DUSP1 DVL3 EFEMP1 EFEMP2 EHD1 EHD2 ELF4 ELOVL1 EMP2 EMP3 ENPP2 EPAS1 EPM2AIP1 EXT1 EYA2 FAH FAXDC2 FBLN1 FBLN5 FBN1 FBN2 FHL1 FKBP9 FLRT2 FMOD FN1 FOSL2 FOXF2 FOXP1 FST FZD1 FZD2 GABARAPL1 GADD45A GADD45B GALC GAS1 GAS6 GATA6 GHR GLIPR1 GLS GNG11 GNS GPC1 GSN GSTM3 HERPUD1 HES1 HNMT HOXA5 HOXB2 HSPB1 ID2 IDS IER3 IFI16 IFI27 IFI27L2 IFIT1 IGFBP3 IGFBP5 IGFBP6 IGFBP7 IL10RB IL11RA IL1R1 IL6ST INPP1 IRF9 ISYNA1 ITGA11 ITGA5 ITGAV ITPR1 ITPRID2 JUN KCNMA1 KCTD12 KDELR2 KDELR3 KIFAP3 KLF5 KRT18 LAMB1 LAMC1 LBH LEPR LGALS3 LGALS3BP LHFPL6 LIFR LIN37 LMCD1 LMOD1 LOX LOXL1 LOXL2 LRP1 LRP10 LTBP3 LUM LZTFL1 MACROH2A1 MAF MAFB MALT1 MAN1A1 MATN2 MBD2 MBNL1 MBNL2 MEIS1 MEIS2 MEST MFAP4 MGP MIDEAS MIMS2 MITF MLLT3 MME MMP2 MOXD1 MPC1 MPZL1 MRC2 MSX1 MXD4 MYL9 MYLK MYO1D MYOF NDFIP1 NDFIP2 NDN NDRG1 NEDD9 NEK7 NID2 NLRP1 NNMT NNT NR2F1 NR2F2 NRIP1 NRP1 NUCB2 OPTN OSBPL2 P3H4 P4HA1 P4HA2 PAM PAPPA PARVA PCOLCE PCSK5 PDCD4 PDGFC PDGFRA PDGFRB PDLIM2 PIGH PIK3R1 PITX2 PLAGL1 PLCE1 PLD1 PLD3 PLOD2 PLP2 PLPP3 PLXNB2 PLXND1 PMP22 PON2 POSTN PPFIBP2 PPIC PPP1R3C PPP3CC PRNP PRSS23 PTN PTPRM RAB31 RAB32 RBP4 RCAN1 RECK RFTN1 RGS4 RGS5 RHOB RHOBTB1 RHOBTB3 RIN2 RNASE4 RRAD RRAS RTL8C S100A10 S100A11 S100A6 SCRG1 SDC2 SELENBP1 SELENOM SELENOP SEMA3C SEMA5A SERPINB6 SERPINE1 SERPINF1 SETBP1 SH3BP5 SIL1 SLC16A3 SLC1A3 SLC2A5 SLC35B3 SLC40A1 SLIT2 SLIT3 SMAD3 SMARCA2 SMPD1 SMTN SMYD2 SNAI2 SPARC SPON1 SPOP STAT2 STK38 STMN2 STX12 SULF1 SYNE1 SYNPO TACC1 TBX2 TBX3 TEK TFPI TGFB1 TGFB1I1 TGFB2 TGFBI TGFBR2 TGFBR3 TGM2 THBD THBS1 THBS3 TIMP1 TIMP3 TLN2 TM4SF1 TNC TNFAIP1 TNFAIP3 TP53INP1 TPBG TPD52L1 TPM1 TPM2 TRADD TTC3 TWIST1 TXNIP UBE2J1 UGGT2 VAMP5 VCAM1 VIM VPS28 WIPF1 WNT5B WSB1 ZFPM2 ZHX1 ZMIZ1 ZNF226

Column: pone.0007809.s011.xls-Table_S5-Gene_Symbol
Caption: NTERA-2 samples expressed more consensus ESC genes than each group of ASC (Figure 1C) (**Table S5**)  Consensus ESC genes up-regulated in NTERA-2 in comparison with ASC. Table includes those genes with a FC>2 (in log2) and the PcG marks for ech gene, according to Lee's study. Genes marked in red were validated by Q-RT-PCR.(0.11 MB XLS)  Click here for additional data file
Genes (521): AASS ADA2 ADAM23 ADCY2 ADD2 ADGRG2 ADGRL2 ADNP AGPS AKAP1 AMMECR1 ANAPC1 ANKRD10 ANOS1 AP1S2 API5 ARF3 ARFGEF1 ARHGAP19 ARHGAP8 ASPM ATIC ATP1A2 AURKB AUTS2 BCAT1 BCCIP BCOR BEND3 BICD1 BIRC5 BLM BMAL2 BPTF BST2 BUB1 BUB1B CA11 CACNA2D3 CAPRIN2 CARHSP1 CBS CBX3 CBX5 CCAR1 CCKBR CCNA2 CCNB1 CCT5 CCT8 CD200 CD24 CD9 CDC20 CDC25A CDC6 CDC7 CDCA5 CDCA7 CDH1 CDT1 CDYL CEBPZ CENPA CENPE CENPF CENPH CENPU CENPV CHAF1A CHD1 CHEK1 CHEK2 CHST4 CKAP2 CKAP5 CKS1B CKS2 CLDN10 CLDN6 CNMD CNOT7 CNTNAP2 COBL COCH CRABP1 CRABP2 CRIPTO CRKL CRMP1 CRYM CSE1L CSRP2 CTCF CTH CTPS2 CTSC CTSV CXADR CYP26A1 DCLK1 DCP2 DDX18 DDX25 DDX46 DEPDC1B DHFR DHX9 DIAPH2 DKC1 DLG3 DLGAP5 DNA2 DNAJC2 DNMT3A DNMT3B DPPA4 DSCC1 DSG2 DUSP16 E2F5 ECT2 EGLN3 EIF1AX EIF3B ENO2 EPB41L4B EPCAM EPHA1 ETV1 ETV4 EXOSC2 F2RL1 FANCG FANCL FAR2 FBXO5 FEN1 FGF13 FGFR1 FGFR3 FGFR4 FIGNL1 FKBP1B FNBP1L FOXA3 FOXO1 FRAS1 FRAT2 FUBP1 FXR1 G3BP1 GABRA5 GABRB3 GAD1 GAL GALNT12 GALNT17 GAP43 GART GCSH GDF3 GJC1 GLDC GLI2 GLMN GMNN GNG4 GNL2 GPC4 GPM6B GPR160 GPR19 GPRC5B GRTP1 GTF2E1 GYG2 HAS3 HAUS1 HAUS6 HDAC2 HELLS HESX1 HIP1 HLTF HMGB2 HMGB3 HMGN5 HMMR HNRNPA1 HNRNPU HOMER1 HOOK1 HPS3 HSD11B2 HSPA14 HSPD1 HSPE1 ICE2 IDH1 IGDCC3 IL17RD ILF3 IMPA2 IPO7 IPO9 IQGAP2 IRX2 ITGA6 ITSN1 JADE1 JARID2 JMJD1C KAT7 KCNK5 KCNN2 KCNQ2 KCNS3 KCTD14 KDM2B KIF20A KIF23 KIF2C KIF4A KIF5C KLHL7 KLKB1 KNTC1 KPNA2 KRT18 KRT8 KRTCAP3 LAPTM4B LARGE2 LARS1 LARS2 LCK LGR4 LIN28A LMNB1 LMNB2 LPAR4 LRIG1 LRP8 LRRN1 LSM5 LSM6 LUC7L LUC7L3 LYAR LYPLA1 M6PR MAD2L2 MAK16 MAL2 MAP7 MARVELD3 MASTL MATR3 MBD2 MCM10 MCM2 MCM3 MCM4 MCM5 MCM6 MCM7 MDN1 MED14 MGST1 MRPL42 MRPS9 MRS2 MSH2 MSH6 MTA3 MTARC1 MTHFD1 MYB MYCN MYEF2 MYO10 MYO5C MYRIP NAA15 NAE1 NANOG NAP1L1 NAP1L2 NAP1L3 NASP NCAPH NDC80 NECTIN3 NEFL NFE2L3 NIFK NIPSNAP1 NLGN4X NLRP2 NME1 NMU NOLC1 NOP56 NOVA1 NPTX2 NSD1 NUDT15 NUFIP1 NUP107 NUP160 NUP205 NUP35 NUP37 NUP62 NUP88 NUSAP1 OAZ2 OCLN OIP5 OLFM1 ORC1 ORC2 OSBPL9 OTX2 PAICS PAK1 PALD1 PANK2 PARP1 PASK PBX1 PCNA PDE9A PDPN PFAS PHIP PIM2 PIPOX PITPNC1 PKD2 PKP4 PLK4 PLP1 PLPP2 PLS1 PMAIP1 PMEL PNN PODXL POLA1 POLE2 POLR1B POLR2D POLR3K POU2F1 POU5F1 PPAT PPM1B PPP1CC PPP1R16B PPP2R1B PPP2R2B PRDM14 PRIM1 PRKCB PRKCQ PRKDC PRKX PRODH PROM1 PRPS1 PSIP1 PSMA2 PTBP1 PTPRZ1 PTTG1 PUM3 PUS1 PWP2 RABGAP1L RAD51 RAD51AP1 RAD54B RARRES2 RASL11B RBBP6 RBM14 RBM28 RBPMS2 RET RFC2 RFC3 RFC4 RFC5 RGMA RIF1 RLIM RNASEH2A RNF138 ROBO1 ROR1 RPA3 RPL39L RRM1 RRM2 RRP1B RUMY1 RUVBL1 SALL1 SALL2 SALL3 SALL4 SCG3 SCGB3A2 SCLY SCNN1A SEMA3A SEMA4C SEMA6A SEPHS1 SERPINB9 SET SF3A1 SFRP1 SFRP2 SIRT1 SKP2 SLC16A1 SLC29A2 SLC2A3 SLC38A1 SLC39A10 SLC4A11 SLC5A6 SLC6A8 SLC7A3 SLC7A8 SMARCA5 SMS SNRPA SNRPA1 SNRPF SNRPN SORL1 SOX11 SOX2 SOX3 SPAG5 SPRY1 SRRM1 SRSF1 SRSF7 SSBP1 STRBP SUPT16H SWAP70 SYNGR3 SYT6 TACC3 TAF4B TCF7L1 TEAD4 TENT5B TERF1 TET1 TFAM TFAP2C TGS1 TIA1 TMEFF1 TMEM131L TMPO TNNT1 TNPO3 TOP2A TOX3 TPD52 TPM3 TPX2 TRIM14 TRIM2 TRIM36 TTC19 TTF2 TTK UBE2C UNC5D UNG UQCRH USP1 USP28 USP44 USP46 VANGL2 VRK1 VSNL1 WDHD1 WDR12 WDR3 WDR4 XPO1 XRCC5 YTHDF2 ZBTB3 ZIC2 ZIC3 ZNF107 ZNF117 ZNF195 ZNF257 ZNF267 ZNF273 ZNF398 ZNF43 ZNF518A ZNF567 ZNF589 ZNF614 ZNF638 ZSCAN10

Column: pone.0007809.s014.xls-Table_S8A-Probe_sets
Caption: consensus ESC and differentiation list described by Assou et al, respectively. [38] (Table S7, **S8A**)  A, Consensus ESC gene promoters in BeadArray (Illumina). B, Consensus differentiation gene promoters in BeadArray (Illumina)(0.18 MB XLS)  Click here for additional data file
Genes (186): ABCG2 ACTG2 ACVR2B AFP AGTR1 ALPL APOA1 APOC1 ARHGDIB AXL BAX BCL6 BGN BIRC5 BMP4 BMPR1A CADM1 CASP3 CAV2 CCKBR CCN2 CCNC CCND2 CCND3 CD44 CD9 CDH1 CDH11 CDKN1A CDKN1C CEBPA CHGA COL18A1 COL1A1 COL1A2 COL6A1 CRIP1 CRIPTO CTSH CTSL CYP1B1 DAB2 DCN DDR2 DKC1 DLC1 DLG3 DLK1 DNASE1L1 DNMT3B DSC2 DSP E2F5 EDN1 EFNA1 EFNB1 EFNB3 ENC1 EPHA1 EPHB2 ERBB2 ETV1 EXT1 FANCG FGF2 FGFR1 FGFR3 FGFR4 FHL1 FN1 FOSL2 FRZB FZD7 GABRA5 GABRB3 GADD45A GAS1 GAS7 GATA6 GLI2 GLI3 GPC3 GRB7 GRPR HLTF HOXA5 HOXB2 ID1 IGF2 IGFBP2 IGFBP3 IGFBP5 IGFBP6 IGFBP7 IL11 ISL1 ITGA6 ITPR3 KLF5 LAMB1 LAMC1 LCK LEFTY2 LMO2 LOX MAF MALT1 MATK MBD2 MCM2 MCM6 MEST MFAP4 MLLT3 MME MMP1 MMP2 MMP9 MSH2 MYB MYBL2 MYCN MYLK NDN NEFL NKX3-1 NUCLEOLIN PARP1 PAX6 PCDH1 PDGFRA PDGFRB PIK3R1 PITX2 PKD2 PLAGL1 PLAT PLS3 PMP22 PODXL PPAT PPP2R1B PROM1 PSIP1 PTH1R PTK7 PTPRG RAB32 RAD54B RBP1 RET ROR1 RRAS S100A4 SEMA3A SEMA3C SERPINA5 SERPINE1 SFRP1 SFTPD SLC6A8 SLIT2 SNRPN SOX2 SPARC SRC TEK TFAP2C TFRC TGFB1 TGFB2 TGFBI TGFBR3 THBS1 THY1 TIMP1 TIMP3 TK1 TMEFF1 TNC TWIST1 UNG VBP1 VIM WNT2 WNT5A

Column: pone.0007809.s016.xls-Table_S10-Unnamed_0; pone.0007809.s016.xls-Table_S10-Unnamed_28
Caption: in ASC (n = 46) were overexpressed in these cells in comparison with NTERA-2, (**Table S10**)  Differentially Methylated and Expressed Genes between NTERA-2 and ASC(0.09 MB XLS)  Click here for additional data file
Genes (44): AREG BDNF CALCA CASP10 CD82 COL1A1 COL1A2 CPA4 CREBBP DDB2 DDR2 DES DLC1 DNAJC15 FAS FRZB HGF HLA-DOA HLA-DRA HOXA9 HTR2A IGF1 IHH IL16 INSR IRF7 ITGB4 LIF MGMT NFKB1 NTRK2 PADI4 PDGFRB RAP1A RARB RASSF1 S100A2 SCGB3A1 SERPINE1 SMARCB1 SNCG SPDEF TNFRSF1B ZMYND10

Column: pone.0007809.s013.xls-Table_S7-SYMBOL
Caption: in the consensus ESC and differentiation list described by Assou et al, respectively. [38] (**Table S7**)  Bead-Array's raw data(0.64 MB XLS)  Click here for additional data file
Genes (788): ABCA1 ABCB1 ABCB4 ABCC2 ABCC5 ABCG2 ABL1 ABL2 ABO ACTG2 ACVR1 ACVR1B ACVR1C ACVR2B ADAMTS12 ADCYAP1 ADGRE3 ADGRF5 AFDN AFF3 AFP AGTR1 AGXT AHR AIM2 AKT1 ALK ALOX12 ALPL AOC3 APBA1 APBA2 APC APOA1 APOC1 APOC2 APP AR ARAF AREG ARHGAP9 ARHGDIB ARNT ASB4 ASCL1 ASCL2 ATP10A AXIN1 AXL B3GALT5 BAX BCAM BCAP31 BCL2A1 BCL2L2 BCL3 BCL6 BCR BDNF BGN BIRC5 BLK BMP2 BMP3 BMP4 BMP6 BMPR1A BMPR2 BRCA1 BSG BTK C4B CADM1 CADM4 CALCA CAPG CASP10 CASP2 CASP3 CASP6 CASP8 CAV1 CAV2 CAVIN3 CCKAR CCKBR CCL3 CCN2 CCNA1 CCNC CCND1 CCND2 CCND3 CCNE1 CCR5 CD1A CD2 CD34 CD40 CD44 CD81 CD82 CD86 CD9 CDC25B CDH1 CDH11 CDH13 CDH17 CDH3 CDK10 CDK16 CDK2 CDK6 CDKN1A CDKN1B CDKN1C CDKN2A CDKN2B CEACAM1 CEBPA CFTR CHD2 CHFR CHGA CHI3L2 CLDN4 CLK1 COL18A1 COL1A1 COL1A2 COL4A3 COL6A1 COMT COPG2 CPA4 CPNE1 CREB1 CREBBP CRIP1 CRIPTO CRK CSF1 CSF1R CSF2 CSF3 CSF3R CSK CSTB CTAG1B CTAG2 CTLA4 CTNNA1 CTNNB1 CTSD CTSH CTSL CTTN CXCL8 CXCL9 CYP1A1 CYP1B1 CYP2E1 DAB2 DAB2IP DAPK1 DCC DCN DDB2 DDIT3 DDR1 DDR2 DES DHCR24 DIO3 DIRAS3 DKC1 DLC1 DLG3 DLK1 DLL1 DMP1 DNAJC15 DNASE1L1 DNMT1 DNMT3B DSC2 DSG1 DSP DST DUSP4 E2F3 E2F5 EDN1 EDNRB EFNA1 EFNB1 EFNB3 EGF EGFR EGR4 EIF2AK2 ELK1 ELK3 ELL ENC1 EPHA1 EPHA2 EPHA3 EPHA5 EPHA7 EPHA8 EPHB1 EPHB2 EPHB3 EPHB4 EPHB6 EPHX1 EPM2A EPO EPS8 ERBB2 ERBB3 ERBB4 ERCC1 ERCC3 ERCC6 ERG ERGIC3 ERN1 ESR1 ESR2 ETS1 ETS2 ETV1 ETV6 EVI2A EXT1 EYA4 F2R FABP3 FANCA FANCE FANCF FANCG FAS FASTK FER FES FGF1 FGF12 FGF2 FGF3 FGF5 FGF6 FGF7 FGF8 FGF9 FGFR1 FGFR2 FGFR3 FGFR4 FGR FHIT FHL1 FLI1 FLT1 FLT3 FLT4 FMR1 FN1 FOLR1 FOSL2 FRK FRZB FYN FZD7 FZD9 G6PD GABRA5 GABRB3 GABRG3 GADD45A GALR1 GAS1 GAS7 GATA6 GDF10 GFAP GFI1 GJB2 GLA GLI2 GLI3 GML GNAS GNG7 GNMT GP1BB GPATCH3 GPC3 GPX1 GPX3 GRB10 GRB7 GRPR GSTM1 GSTM2 GSTP1 GUCY2D GUCY2F HBEGF HCK HDAC1 HDAC11 HDAC5 HDAC6 HDAC7 HDAC9 HFE HGF HHIP HIC1 HIC2 HIF1A HLA-DOA HLA-DOB HLA-DPA1 HLA-DPB1 HLA-DQA2 HLA-DRA HLA-F HLF HLTF HOXA11 HOXA5 HOXA9 HOXB13 HOXB2 HOXC6 HPN HPSE HS3ST2 HSD17B12 HSPA2 HTR1B HTR2A IAPP ICA1 ICAM1 ID1 IFNG IFNGR1 IFNGR2 IGF1 IGF1R IGF2 IGF2R IGFBP1 IGFBP2 IGFBP3 IGFBP5 IGFBP6 IGFBP7 IHH IKZF1 IL10 IL11 IL12A IL12B IL13 IL16 IL17RB IL18BP IL1A IL1B IL1RN IL2 IL3 IL4 IL6 IMPACT INHA INS INSR IRAK1 IRAK3 IRF5 IRF7 ISL1 ITGA2 ITGA6 ITGB1 ITGB4 ITK ITPR2 ITPR3 JAG1 JAG2 JAK2 JAK3 JUNB KCNK4 KCNQ1 KDR KDSR KIT KLF5 KLK10 KLK11 KRAS KRT1 KRT13 KRT5 L1CAM LAMB1 LAMC1 LAT LCK LCN2 LEFTY2 LIF LIG3 LIG4 LIMK1 LMO1 LMO2 LMTK1 LMTK2 LOX LRP2 LRRC32 LRRK1 LTA LTB4R LYN MAD2L1 MAF MAGEA1 MAGEC3 MAGEL2 MALT1 MAP2K6 MAP3K1 MAP3K8 MAP3K9 MAPK10 MAPK12 MAPK14 MAPK4 MAPK9 MAS1 MATK MBD2 MC2R MCAM MCC MCF2 MCM2 MCM6 MECOM MECP2 MEST MET MFAP4 MGMT MKRN3 MLF1 MLH1 MLH3 MLLT3 MLLT6 MME MMP1 MMP10 MMP14 MMP19 MMP2 MMP3 MMP7 MMP8 MMP9 MOS MPL MPO MSH2 MSH3 MST1R MT1A MTA1 MUC1 MUSK MXI1 MYB MYBL2 MYCL MYCN MYH11 MYLK MYOD1 NAT2 NBL1 NDN NEFL NEO1 NES NEU1 NFKB1 NFKB2 NGF NGFR NID1 NKX3-1 NNAT NOD2 NOS2 NOS3 NOTCH1 NOTCH2 NOTCH3 NOTCH4 NPR2 NPY NQO1 NR2F6 NRAS NRG1 NTRK1 NTRK2 NTRK3 NTSR1 NUCLEOLIN OAT ODC1 OGG1 ONECUT2 OPCML OSM P2RX7 PADI4 PALM2AKAP2 PARM1 PARP1 PAX6 PCDH1 PDE1B PDGFA PDGFB PDGFRA PDGFRB PDX1 PECAM1 PEG10 PEG3 PENK PGF PGR PHLDA2 PI3 PIK3R1 PITX2 PKD2 PLA2G2A PLAAT1 PLAGL1 PLAT PLAU PLAUR PLG PLS3 PLSCR3 PLXDC1 PLXDC2 PMP22 PODXL POMC PPARD PPARG PPAT PPP2R1B PRDM2 PRKAR1A PROK2 PROM1 PRSS1 PRSS50 PRSS8 PSCA PSIP1 PTCH1 PTCH2 PTEN PTGS1 PTGS2 PTH1R PTHLH PTK2 PTK2B PTK6 PTK7 PTPN6 PTPRF PTPRG PTPRH PTPRO PURA PXN PYCARD RAB32 RAD50 RAD54B RAF1 RAN RAP1A RARA RARB RARRES1 RASA1 RASGRF1 RASSF1 RBL2 RBP1 RET RHOC RHOH RIPK1 RIPK2 RIPK3 RIPK4 ROR1 ROR2 RRAS RUNX1T1 RUNX3 RYK S100A12 S100A2 S100A4 SCGB3A1 SEMA3A SEMA3B SEMA3C SEMA3F SERPINA5 SERPINB2 SERPINB5 SERPINE1 SEZ6L SFN SFRP1 SFTPA1 SFTPB SFTPC SFTPD SGCE SH3BP2 SHB SHH SIN3B SIRPA SKI SLC14A1 SLC22A2 SLC22A3 SLC5A5 SLC5A8 SLC67A1 SLC6A8 SLIT2 SMAD2 SMAD4 SMARCA4 SMARCB1 SMO SNCG SNRPN SNURF SOD3 SOX1 SOX17 SOX2 SPARC SPDEF SPI1 SPP1 SRC SRPK3 ST6GAL1 STAT5A STK11 SYK TAL1 TBX1 TCF4 TCF7L2 TDG TEK TERT TES TESK2 TFAP2C TFDP1 TFE3 TFF1 TFF2 TFPI2 TFRC TGFA TGFB1 TGFB2 TGFB3 TGFBI TGFBR3 THBS1 THBS2 THPO THY1 TIAM1 TIE1 TIMP1 TIMP2 TIMP3 TJP1 TJP2 TK1 TM7SF3 TMEFF1 TMEFF2 TMEM63A TMPRSS4 TNC TNF TNFRSF10A TNFRSF10B TNFRSF10C TNFRSF10D TNFRSF1A TNFRSF1B TNFSF10 TNFSF8 TNK1 TP73 TRAF4 TRDMT1 TRIM29 TRIP6 TRPM5 TSC2 TSG101 TUBB3 TUSC3 TWIST1 TYK2 TYRO3 UBA52 UGT1A1 UGT1A7 UNG USP29 VAMP7 VAMP8 VAV1 VAV2 VBP1 VCAN VEGFB VIM WEE1 WNT1 WNT10B WNT2 WNT2B WNT5A WNT8B WRN WT1 XIAP XPC XRCC1 XRCC2 YES1 ZAP70 ZIM2 ZIM3 ZMYND10 ZNF215 ZNF264 ZP3
